Paper: PMC7310617
Source: Rummagene, which extracts columns of genes from supplementary tables. Genes are given as human symbols even where the study used another organism, and not in the table's order.

Column: media-3.xlsx-ST5A_-_SARS-CoV-1-symbol1
Caption: ACE2-Spike and BSG-Spike, so they were not analysed separately. Formatted subsets are available in **supplementary table 5**
Genes (143): HGS, ACE2, CMTR1, N4BP2L2, RFC2, BCL2L1, KPNA4, RNF128, BCL2A1, IRF3, RPS6, EIF3M, CPNE3, NCBP1, RPS17, PLG, BTF3, RYBP, KPNA3, EIF4ENIF1, SRRT, ALB, XPA, EIF4E, PABPC4, IFIT2, RPP38, TBCB, GIGYF2, VDAC1, OCIAD2, EIF4B, SPEN, MARK3, MNAT1, EEF1A2, CLEC4M, IFIT1, IFIT3, NCOA5, PPIA, YAE1, RPS20, RPSA, NELFB, NELFE, SFTPD, STAB1, TPSAB1, NELFCD, MACROH2A2, BRF1, PITRM1, NCBP2, DEDD2, SLC46A3, ENO1, PSMA2, BZW2, VHL, ZNF410, CHMP2B, ISLR, SNAP47, CCHCR1, NDUFA10, STOML2, EIF3F, CMTR2, DCTN2, KMT2D, ATF5, UBE2I, RCAN3, EIF4G1, NAE1, MT-ND4L, BCL2L2, FAHD1, SMOC1, CHEK2, PHB1, UBASH3B, ATP6V1G1, TMPRSS11A, ARL4D, TARS2, BCL2, ADISSP, NOMO3, LAS1L, TPSB2, RSRP1, SUMO1, GNB2, POLR2B, USP7, SETDB1, HOXC6, NCBP3, SNRNP48, MARK2, B2M, PCM1, YWHAE, KPNA2, CKAP5, POLR2G, DDAH2, PHB2, MCL1, CAMLG, SERPING1, MKRN3, SLC1A5, MT-CO2, TERF1, NMB, SGTA, EIF4E2, MKRN2, BAG6, CD209, PFDN5, AHSA1, FKBP1A, MIF4GD, GEMIN5, DHX15, VKORC1, LCP1, BAP1, PPIH, NPHP3, PPIB, PLEKHO1, HNRNPA1, INCA1, PABPC1, PRMT1, ABHD17A, DIDO1, PPIG

Column: media-3.xlsx-ST5B_-_SARS-CoV-2-symbol1
Caption: ACE2-Spike and BSG-Spike, so they were not analysed separately. Formatted subsets are available in **supplementary table 5**
Genes (547): PDZD11, NDFIP2, ATP6V1A, TBKBP1, SNRPA, NOL10, SRSF5, CEP170, RPSA, RBMX, DLD, CCT5, CHMP2A, EXOSC3, ATP6AP1, COL6A1, HS6ST2, COPB2, ADAMTS1, PARP1, NAT10, DDX23, ERP44, POLA2, ZNF768, PCBP1, ECSIT, CLCC1, PAICS, UBAP2L, RAB18, NUP54, CORO1C, HYOU1, NEU1, SLC30A7, ATP1A1, GNB1, EDEM3, ERLEC1, PRIM1, PMPCA, FASTKD5, RAB2A, SRP19, MOV10, GOLGB1, HDAC2, TUBGCP2, LDHA, RBX1, NINL, DCAF7, HSBP1, GIGYF2, EIF3E, AASDHPPT, HSPA4, ERO1B, RBBP7, CEP68, ARPC4, HECTD1, PAK1IP1, CRTC3, AKAP8, MRPL15, SRBD1, MYCBP2, TOR1AIP1, RSL1D1, CEP43, TBK1, QPCTL, SUN2, NGDN, FBN2, DKC1, NHERF1, CRKL, SNIP1, PSMA4, GEMIN4, MRPS27, EXOSC8, HEATR3, MRTO4, SIRT5, MTARC1, POLR2B, PLEKHF2, POLRMT, PIGO, SELENOS, DNAJC19, ATP2A2, RPS5, SLC44A2, POFUT1, CWC27, POGLUT3, TSR1, RBM34, PPT1, PRKRA, EDC4, PLRG1, JAKMIP1, SRP54, POR, DSP, DOCK7, TARS2, DNAJA2, NUP88, WFS1, CCT4, LBR, CCDC86, DDX24, AKAP8L, MIB1, PSMA7, PPM1B, TBL3, CEP135, FYCO1, MYO1B, CCT3, F2RL1, REEP5, CISD3, LOC102724594, PSMD7, TIMM10, RIPK1, BAG6, SAAL1, ANXA2, GHITM, PLS3, TYSND1, ATP5MG, BCS1L, EXOSC5, NUP98, REEP6, EIF4E2, CALM3, PSMD11, HAUS6, CYB5R3, USP54, NLRX1, PWP1, KHSRP, HMOX1, RAP1GDS1, ERMP1, GFER, UGGT2, PSMA6, GCC1, PLD3, CAPZA2, SART3, RFC2, DDX10, BLVRB, TM2D3, ZNF318, MRPS22, PSMC1, RAB5C, ITGB1, INHBE, SCAP, CEP350, PPP6R3, GRIPAP1, MYL12A, HS2ST1, PCSK6, CDK5RAP2, TMED5, ERC1, PRP4K, DNMT1, NDUFAF1, SMOC1, TPM4, COPG2, NSD2, GPAA1, PSMD13, TBCA, ETFA, FKBP7, G3BP1, PTBP1, MARK2, SDF2, BOP1, CHPF2, C1orf50, TMEM39B, PSMD6, MYO6, TMEM33, FLNC, UBR5, CNTRL, DDX21, ALG11, CDK1, SCCPDH, SLU7, PIGS, RBM39, GTPBP4, SIGMAR1, SRPK1, TOR1A, MDN1, PVR, GDF15, TUBGCP3, RPS12, NUP58, TOMM70, DCTPP1, PUF60, COMT, SEPSECS, ATP5F1B, SLC25A1, HOOK1, AKAP9, TRMT1L, MIPOL1, DPH5, OS9, AP2M1, CSNK2A2, UBAP2, LYAR, INTS4, IMMT, CEP112, SIL1, DNAJC11, EMD, MTHFD1, ABCC1, LARP7, THTPA, EIF3B, CCT7, FBN1, GNAS, TIMM8B, TCP1, CHPF, IDE, ZNF503, EMC1, SCAF4, ACADM, IMPDH2, FASN, ZC3H18, NIN, BZW2, AASS, FAM8A1, SERBP1, RPL36, CALU, DDX41, NPEPPS, TRIM59, NVL, STIP1, DDX20, RUVBL1, NPTX1, KIF5B, RETREG3, LARP4B, ACAD9, FKBP10, MFGE8, SLC25A12, CCT8, BCKDK, GORASP1, CCT6A, SEC16A, SMC2, GNG5, KRI1, TIMM50, ACLY, PRKAR2A, ADAM9, GALK1, ATAD3A, NPC2, HNRNPA0, PTBP2, GOLGA3, CAPZA1, TIMM9, CSDE1, MTCH1, COPB1, ATP13A3, RACK1, MKI67, NEK9, MPHOSPH10, DCAKD, MTDH, VPS39, PLOD2, COPA, COQ8B, ZYG11B, FBXL12, SNRNP70, HNRNPUL2, DNAJC10, AATF, MOGS, HSPA4L, ACE2, TPM3, CSNK2B, TIMM10B, RPS18, NUP62, RTN4, RAB14, PCBP2, LUC7L2, POGLUT2, AP3B1, IL17RA, ZYX, PCNT, LOX, NGLY1, ATAD3B, EIF4H, TLE5, AIFM1, LARP1, MEPCE, YTHDF2, STOM, NOC3L, ELOC, MARK3, CUL2, PABPC4, RALA, SLC25A22, BAG5, PDE4DIP, ATE1, DNAJA1, PUSL1, ATP5F1A, ACSL3, AGPS, MCM3, MYL6, BSG, ENO1, BRD4, ARL6IP6, SND1, NARS2, G3BP2, CAPZB, TAPT1, TMEM97, MRPS25, XPO1, POLA1, ALG5, RDX, GTF2F2, RCN1, GTF3C1, GRPEL1, CEP250, NUP210, DDX39A, SPART, PSMD2, C1QBP, MTREX, FOXRED2, SLC25A10, PPP2R1A, SLC25A11, EXOSC7, PITRM1, GPX1, NDUFAF2, NUP214, NKRF, FAF2, NUTF2, AP2A2, TCF12, RPS17, GLA, ARHGEF2, MRPS5, RFC3, RO60, MAT2B, FMR1, GOLGA7, PABPC1, YIF1A, RAB8A, TECR, SLC30A6, RPS14, XPOT, TLE3, UPF1, PRKACA, TMOD3, PFKFB3, GAPDH, HP1BP3, NOP2, MRM3, ERGIC1, RAB10, PTGES2, VPS11, ELOB, AAR2, RAE1, SLC27A2, ZDHHC5, TLE1, PCNA, DNAJA3, PSMC5, BRD2, BAG2, UBA1, WDR6, USP13, FAR2, PLEKHA5, CIT, HACD3, RRP9, NAT14, SCARB1, ZC3H7A, NDUFB9, TSLIG3A, LDHB, PRPF3, TRMT1, PRRC2B, SBNO1, BCAS2, NOP56, QSOX2, PSMD8, STC2, PSMD1, SRP72, SLC30A9, HADHA, DPM1, IPO8, DCTN2, GOLGA2, DNAJC7, RNF41, DIMT1, EXOSC2, EBNA1BP2, ZFC3H1, PPIL3, RPS27, ARF6, SLC25A3, FAM162A, ACTR3, CLPB, GGH, UBXN8, PMPCB, TOP1, CYB5B, ATP1B1, RAB1A, RPS10, YBX3, MARK1, RFC1, TEX10, ALG8, SLC25A21, CLIP4, PSMC2, ANO6, RHOA, STOML2, CENPF, RBM41, FKBP15, RBM28, RCN2, DPY19L1, XRN2, COLGALT1, SMC4, PRIM2, FBLN5, EIF3A, MAP7D1, GCC2, TIMM29, MRPS2, YWHAQ, WASHC4, GGCX, PPP1CB, PLAT, PKP2, LMAN2, PRKAR2B, RAB7A, ALDOA, HNRNPUL1

Column: media-3.xlsx-ST5C_-_Gordon_LT-symbol1
Caption: ACE2-Spike and BSG-Spike, so they were not analysed separately. Formatted subsets are available in **supplementary table 5**
Genes (334): SCAP, CHPF2, RAB14, GRPEL1, SLC44A2, TLE5, PIGS, ETFA, IDE, ACSL3, ZNF318, YIF1A, RAB18, STOML2, BCS1L, AP2A2, BSG, EXOSC5, VPS11, MTCH1, RAE1, SRP72, WASHC4, EDEM3, G3BP1, FASTKD5, ATP13A3, NPTX1, UBAP2, PABPC1, DCAF7, PSMD8, SRP54, TM2D3, RDX, GPAA1, HS2ST1, CENPF, HDAC2, RHOA, BZW2, TOR1A, ADAMTS1, CLCC1, ERC1, POLA2, HSBP1, TIMM10, CUL2, PRKAR2B, NDFIP2, CRTC3, MARK1, G3BP2, CDK5RAP2, GTF2F2, HEATR3, GCC2, DPH5, ITGB1, SIL1, CIT, DCTPP1, COQ8B, NUP88, FOXRED2, FBLN5, AATF, ALG8, ARF6, ALG11, NDUFAF2, REEP5, DDX10, DDX21, RETREG3, RTN4, FKBP15, TOR1AIP1, DNAJC19, ZC3H7A, ZC3H18, POR, PLOD2, ELOC, NUP98, RPL36, GGCX, INTS4, NARS2, RAB10, RAB8A, MFGE8, SEPSECS, MOV10, MRPS25, OS9, VPS39, ERGIC1, PTGES2, CEP112, ZNF503, TSLIG3A, GPX1, ATP6AP1, ELOB, PDZD11, RAB2A, USP54, GOLGB1, GOLGA7, PRRC2B, SBNO1, COLGALT1, CEP43, PRIM2, HS6ST2, AKAP8L, PKP2, PABPC4, POGLUT3, CHMP2A, TARS2, PDE4DIP, THTPA, NOL10, TRIM59, CEP68, FAM162A, TRMT1, NUTF2, AGPS, UGGT2, FAR2, HYOU1, SCCPDH, ECSIT, PITRM1, CNTRL, CLIP4, JAKMIP1, TIMM29, NDUFB9, NEU1, ERO1B, PLAT, NIN, IMPDH2, GORASP1, USP13, NINL, RBM28, CSNK2A2, GNG5, GGH, SIGMAR1, ATE1, NUP62, INHBE, STC2, NGDN, CSDE1, SLC30A9, FKBP10, REEP6, ERP44, NAT14, DCAKD, CYB5R3, TBCA, AP2M1, GDF15, TCF12, ACE2, AKAP8, PTBP2, F2RL1, TLE1, RIPK1, ZYG11B, MTARC1, SLU7, ERMP1, PRIM1, WFS1, TYSND1, EXOSC8, HECTD1, MAP7D1, RBX1, GFER, RAB7A, MAT2B, FBN1, PPT1, RAP1GDS1, TOMM70, DPY19L1, GRIPAP1, AP3B1, CYB5B, MYCBP2, CHPF, NHERF1, MDN1, SCARB1, MIB1, EIF4H, SDF2, TMEM39B, EMC1, NGLY1, NUP58, MRPS5, ATP1B1, SLC25A21, TIMM10B, MOGS, SELENOS, HOOK1, ADAM9, POGLUT2, NUP54, CEP250, ZDHHC5, ACAD9, PIGO, RAB5C, NUP214, EXOSC2, TIMM9, AASS, UPF1, FBXL12, TIMM8B, FBN2, GLA, MARK2, ALG5, RBM41, LARP7, COL6A1, LARP1, SNIP1, CEP350, PCSK6, GOLGA2, CEP135, NDUFAF1, PRKACA, NSD2, PLD3, TUBGCP2, GIGYF2, RALA, FAM8A1, TMEM97, GOLGA3, SIRT5, SRP19, LOX, ABCC1, TBKBP1, BAG5, PCNT, SLC27A2, ARL6IP6, PMPCB, ANO6, LMAN2, TBK1, BRD4, AKAP9, IL17RA, UBXN8, CSNK2B, ERLEC1, LARP4B, MEPCE, DNMT1, PLEKHF2, PVR, RRP9, EXOSC3, C1orf50, MARK3, BCKDK, STOM, POFUT1, NUP210, SPART, PMPCA, TAPT1, HMOX1, PUSL1, ACADM, MPHOSPH10, ATP5MG, FKBP7, SAAL1, SLC30A6, GNB1, GCC1, PLEKHA5, NEK9, DNAJC11, SMOC1, CWC27, GHITM, SUN2, SLC30A7, AAR2, BRD2, TLE3, CCDC86, NPC2, COMT, UBAP2L, RNF41, PPIL3, FYCO1, PRKAR2A, RAB1A, CISD3, MIPOL1, TMED5, MRPS27, QSOX2, NLRX1, EIF4E2, POLA1, ATP6V1A, TUBGCP3, MRPS2

Column: media-3.xlsx-ST5D_-_Li_LT-symbol1
Caption: ACE2-Spike and BSG-Spike, so they were not analysed separately. Formatted subsets are available in **supplementary table 5**
Genes (225): AIFM1, RACK1, NAT10, SLC25A10, CALU, DNAJA2, PSMC1, EBNA1BP2, SMC4, DDX23, MCM3, UBA1, TPM3, CCT5, ZYX, G3BP1, LARP4B, DCTN2, SMC2, CAPZA2, HNRNPUL1, SRBD1, MRPL15, SLC25A11, LUC7L2, HNRNPA0, YWHAQ, DDX24, RAE1, ACLY, TMOD3, CDK1, DOCK7, DLD, MYO1B, MTHFD1, HP1BP3, LYAR, PFKFB3, AASDHPPT, EXOSC7, DNAJC7, DNAJA1, RBBP7, KIF5B, PLS3, GNAS, GTF3C1, LBR, KRI1, COPB2, FASN, TPM4, SLC25A12, PSMC5, MYCBP2, PWP1, ATP5F1B, ZNF768, RFC1, MTREX, DDX39A, DIMT1, LOC102724594, RPS18, CORO1C, WDR6, IMMT, PSMA6, SND1, PSMD1, PSMA7, SRSF5, NOC3L, PSMD2, XPO1, ARHGEF2, TIMM50, RCN2, MRPS27, PAK1IP1, YTHDF2, EDC4, EIF3E, RO60, CRKL, PPP2R1A, RPS17, IPO8, ACE2, CCT7, RPS5, GEMIN4, TEX10, FMR1, G3BP2, ATP2A2, BOP1, PCBP2, EIF3B, GAPDH, PCNA, HACD3, TBL3, ATAD3A, ZFC3H1, TCP1, RPS27, ENO1, PSMD7, NOP56, CLPB, NKRF, DKC1, NOP2, ACTR3, ARPC4, POLR2B, PPP6R3, DDX20, EMD, UBR5, PLRG1, PSMA4, CAPZA1, PRPF3, COPB1, FLNC, CCT3, YBX3, TRMT1L, HSPA4, SCAF4, HAUS6, CAPZB, SLC25A1, BAG6, MRM3, CCT6A, PPM1B, PPP1CB, RCN1, PSMD13, PARP1, SART3, MRPS22, MYL6, LDHA, ALDOA, EXOSC2, PSMD6, RBM34, TMEM33, PRKRA, COPA, PCBP1, RFC3, SNRNP70, SEC16A, SRPK1, PSMC2, MTDH, SLC25A22, GALK1, KHSRP, DSP, HADHA, RBMX, MRTO4, BSG, RSL1D1, SNRPA, PUF60, XRN2, ATAD3B, ATP1A1, RPS14, NPEPPS, GTPBP4, HNRNPUL2, BAG2, POLRMT, TSR1, QPCTL, EIF3A, RFC2, NVL, DNAJC10, HSPA4L, RUVBL1, ANXA2, TECR, FAF2, PRP4K, MYO6, MKI67, RBM28, RPS12, PTBP1, PAICS, CEP170, CALM3, SERBP1, PSMD11, ATP5F1A, CCT8, AKAP8L, DPM1, SLC25A3, MYL12A, STIP1, BLVRB, COPG2, LDHB, CCT4, C1QBP, DNAJA3, TOP1, BCAS2, RPS10, RBM39, IMPDH2, XPOT, DDX41, RPSA
